Source: Rummagene, which extracts columns of genes from supplementary tables. Genes are given as human symbols even where the study used another organism, and not in the table's order.

Genes (66): ARHGAP15, NFE2, TEF, PCSK9, VNN2, NCF2, SLAMF6, FPR1, CEACAM3, CSF3R, BNIP3, PTAFR, NLRP12, TNFRSF10C, CYTIP, LYN, GPR65, SP5, SELL, LILRA2, ALOX5AP, NCR1, FCGR2A, ADAM19, CXCR1, SLAMF7, SLC11A1, CCRL2, TP53AIP1, PLEK, GPR171, DBI, S100Z, TXLNB, ST6GAL1, TAF7L, NKAIN1, MEI1, PRF1, DMKN, MNDA, HSH2D, ANKRD55, TMEM71, TSPAN7, FGR, OSM, GLT1D1, GSDMA, FFAR2, PADI4, SACK1D, CLEC4E, SIDT1, OLFM4, ACSL5, KIR2DS2, PRAM1, P2RY13, LCP2, RAC2, POPDC3, ARHGEF10, CLEC12A, MVK, TLR4
Column: 40001_2023_1499_MOESM7_ESM.csv--Table_S2_Trends_in_intersected_genes_expression
Caption: samples in the two training datasets. A total of 1,661 DEGs 1(Fig. 1A) and **7**  Additional file 7: Table S2. Trends in intersected genes expression

Genes (40): RAC2, NCR1, TLR4, CSF3R, LYN, ARHGAP15, SLAMF6, NLRP12, HSH2D, FCGR2A, FPR1, PLEK, FFAR2, SLAMF7, LCP2, GPR65, MVK, DBI, NCF2, MNDA, CLEC4E, PTAFR, SLC11A1, P2RY13, CYTIP, PRF1, FGR, PRAM1, PCSK9, VNN2, NFE2, CCRL2, CXCR1, CEACAM3, LILRA2, SELL, OSM, ACSL5, ALOX5AP, CLEC12A
Column: 40001_2023_1499_MOESM8_ESM.csv--Table_S3_Topology_structure_of_the_PPI_network
Caption: which included 126 nodes and 126 edges (Additional file 2: Fig. 2A, Additional file **8**)  Additional file 8: Table S3. Topology structure of the PPI network

Paper: PMC10762819
